Paper: PMC6127037
Source: Rummagene, which extracts columns of genes from supplementary tables. Genes are given as human symbols even where the study used another organism, and not in the table's order.

Column: mmc5.docx-0-Antibody_name
Caption: Table E4
Genes (6): CD163, CD4, CD69, CD8A, ITGAE, SELE

Column: mmc10.xlsx-Aging-genes-London-on-Atlas-102-Symbol
Caption: Table E9
Genes (289): A2ML1, ABCF2, ACACB, ADAMTS9, ADGRE2, ADGRV1, ADORA3, AGPAT5, ANGPT1, ANKRD13C, APOL6, AQP3, ARHGAP9, ARSF, ASPM, ATG16L2, ATXN1, BATF, BATF3, BCL2A1, BCL3, BDKRB2, BEND3, BID, BMAL1, BNC1, BTNL9, BYSL, C16orf54, C2CD4B, C5AR1, CALHM6, CCDC136, CCL23, CCN1, CCN2, CCR1, CCR5, CD14, CD300A, CD53, CD86, CEBPD, CENPE, CENPF, CENPI, CEP70, CFP, CHRM3, CHST11, CIART, CKMT2, CLCF1, CLEC4E, CLEC7A, COA7, COL12A1, CORIN, CPEB1, CSF2RB, CTSC, CTSL, CTSS, CXCL1, CXCL10, CXCL2, CXCL3, CXCR2, CYBB, CYLD, CYP4B1, CYTH4, CYTIP, DCBLD1, DDX21, DDX3Y, DEFB124, DENND4B, DOCK9, DOK3, DOK5, DSG3, EFHD2, EPHB1, EPOP, ESRRG, EVI2A, EVI2B, FAM20A, FBXL13, FCGR2A, FCGR3B, FCN1, FGFBP1, FGG, FGR, FIGN, FPR1, FYB1, FZD5, GBP1, GBP5, GCA, GFPT2, GPR37, GPR4, GPR65, GPSM3, GREM1, HAS2, HBEGF, HCK, HDC, HMMR, HRH1, HSPA6, ICAM1, IGSF6, IL1B, IL1RAP, IL33R, IL6, IPO4, IQGAP3, IRF1, ISG20, ITGAX, KAT6B, KCNJ15, KCNJ8, KIF20A, KIF4A, KYNU, LAPTM5, LAT2, LDB3, LDLR, LILRA1, LILRA2, LILRB1, LILRB2, LILRB3, LRG1, LRRC34, LRRC36, LTB4R, LYAR, LYN, LYZ, MAP3K14, MAP6, MCL1, MERTK, MGAM, MGP, MKI67, MLF1, MMP1, MNDA, MOCS1, MPZL2, MS4A4A, MTUS1, MYO15B, NABP1, NADK, NAMPT, NIP7, NKX3-1, NNMT, NOL6, NOLC1, NOP16, NRIP3, NUFIP1, NUSAP1, OSR2, P2RY13, PANX1, PDPN, PER1, PHLDA1, PIK3R5, PILRA, PKNOX1, PLAU, PLAUR, PLCXD3, PLEK, PNLIPRP3, PNO1, POLR1G, POP1, PPBP, PRDM6, PROK2, PTAFR, PTGS2, PTPRC, PTPRE, PTX3, PURB, RAB27A, RAB8B, RAC2, RASSF5, RASSF6, RELB, RGS16, RNF145, RNF150, RNMT, RPP40, RRM2, RRP9, RRS1, RSPO1, RUBCNL, S100A7, S100A8, S100A9, SAMSN1, SASH3, SELL, SERPINA1, SERPINA3, SERPINE1, SERPINE2, SHISA2, SHOC1, SIM1, SLC16A1, SLC2A3, SLC2A6, SLC34A2, SLC39A14, SLC39A6, SLC6A6, SLC7A11, SOCS3, SOD2, SPAG8, SPI1, SPIDR, SRGN, ST8SIA4, STC1, STEAP4, STX11, TAGAP, TBX5, TCP11L2, TFCP2L1, TFEC, THBS1, THEMIS2, TIE1, TLE3, TLR2, TLR5, TLR8, TMEM200A, TMEM71, TNC, TNFAIP6, TNFRSF10C, TNFRSF12A, TOP2A, TP53AIP1, TREM1, TRIL, TUBB1, U2AF1, URB1, URB2, UTP23, VAV1, VMP1, VNN2, WIPF1, WNT4, XPNPEP1, YBX2, ZBTB16, ZBTB24, ZFC3H1, ZFP36, ZMYND12, ZNF117

Column: mmc9.xlsx-Supplementary_Table_6-PositiveRegulators
Caption: Table E8
Genes (379): ABCB9, ADAM10, ADAM17, ADAM8, ADK, ADORA2B, AIF1, AKT1, AP3B1, AP3D1, AQP3, ATF1, ATF2, AXL, BAD, BCAR1, BCL10, BCL2, BDKRB1, BIRC2, BIRC3, BLM, BLOC1S3, BLOC1S6, BMI1, BTK, C1QA, C1QB, C1QC, C1R, C1RL, C1S, C2, C3, C3AR1, C4BPB, C6, C7, CACNB3, CADM1, CAMK1D, CARD11, CARD9, CASP8, CAV1, CCL19, CCL21, CCL4, CCL5, CCL7, CCR1, CCR7, CD1D, CD2, CD226, CD24, CD247, CD27, CD28, CD36, CD37, CD38, CD3D, CD3E, CD3G, CD4, CD40, CD40LG, CD46, CD47, CD5, CD55, CD80, CD83, CD86, CDC42, CDK1, CDKN1A, CFB, CFD, CFH, CFI, CFP, CHRNB2, CHUK, CLCF1, CLEC7A, CLU, CMKLR1, COLEC12, CORO1A, CREB1, CREB3, CRTAM, CSK, CTSG, CX3CL1, CXCL10, CXCL12, CXCL13, CXCL8, CYLD, DDX60, DMBT1, DNAJA3, DPP4, DUSP4, DUSP6, DUSP7, EBI3, EDN1, EDN2, EDN3, EDNRA, EFNB1, ELANE, ELK1, ENAH, EREG, F7, FCER1A, FCER1G, FCER2, FCN3, FES, FGR, FOS, FOXP1, FYB1, FYN, GAB2, GAS6, GATA3, GFI1, GLI2, GPAM, GPLD1, GPR183, GRB2, HCK, HES1, HLA-DMA, HLA-DMB, HLA-DOA, HLA-DOB, HLA-DPA1, HLA-DPB1, HLA-DQA1, HLA-DQB1, HLA-DQB2, HLA-DRA, HPS1, HPX, HSPD1, HSPH1, ICAM1, ICOS, ICOSLG, IFIH1, IFNG, IFNK, IGF1, IGFBP2, IKBKB, IKBKE, IKBKG, IKZF1, IL12RB1, IL13, IL15, IL15RA, IL18, IL1B, IL23A, IL5, IL6, IL6R, IL6ST, IL7, IRAK1, IRAK2, IRAK4, IRF7, IRS2, ITGAL, ITK, ITPKB, JUN, KCNN4, KLHL6, KRT1, LAT2, LBP, LCK, LCP2, LIME1, LTA, LY96, LYST, MALT1, MAP2K1, MAP2K2, MAP2K3, MAP2K4, MAP2K6, MAP2K7, MAP3K1, MAP3K14, MAP3K7, MAP3K8, MAPK1, MAPK10, MAPK11, MAPK14, MAPK3, MAPK7, MAPK8, MAPK9, MAPKAP1, MAPKAPK2, MAPKAPK3, MARCO, MAVS, MEF2A, MEF2C, MIA3, MICA, MIF, MLST8, MS4A2, MTOR, MYB, MYD88, NCK1, NCK2, NCKAP1L, NCOR2, NECTIN2, NFAM1, NFATC2, NFKB1, NFKB2, NFKBIA, NFKBIB, NKAP, NOD1, PAK1, PAK2, PAXIP1, PELI1, PELI2, PIK3CA, PIK3CB, PIK3CD, PIK3R1, PIK3R2, PIK3R3, PLA2G7, PLCG1, PLCG2, PLD2, PLEKHA1, PLSCR1, PNP, POLR3B, POLR3C, POLR3D, POLR3F, POLR3G, PRKCB, PRKCE, PRKCH, PRKCQ, PRKCZ, PRKD2, PROS1, PSEN1, PSEN2, PTEN, PTK2B, PTPN11, PTPN6, PVR, RAC1, RARA, RARRES2, RBCK1, RELA, RICTOR, RIGI, RIPK1, RIPK2, RNF31, RPS27A, RPS6KA1, RPS6KA2, RPS6KA3, RPS6KA5, RSAD2, S100A14, S100A7, SART1, SASH3, SELE, SELP, SEMA7A, SERPINE1, SH2D1A, SH2D1B, SIRPG, SIRT1, SKAP1, SLC11A1, SPG21, SRC, STAT5A, STAT5B, STING1, STXBP2, SYK, TAB1, TAB2, TAB3, TAC1, TACR1, TAP2, TBK1, TBX21, TCF3, TEC, TESPA1, TGFBR2, THBS4, THEMIS, TICAM1, TIRAP, TLR1, TLR10, TLR2, TLR3, TLR4, TLR5, TLR7, TLR8, TNF, TNFRSF13C, TNFRSF4, TNFSF11, TNFSF13, TNFSF13B, TNFSF14, TNIP1, TNIP2, TRAF2, TRAF3, TRAF6, TRAT1, TRIL, TXK, UBA52, UBB, UBC, UBE2N, UNC13D, UNC93B1, VASP, VAV1, VAV3, VCAM1, VEGFA, VEGFB, VEGFC, VEGFD, VNN1, WAS, WNT5A, XIAP, YES1, ZAP70

Column: mmc8.xlsx-SupplementaryTable5_SalinevsNor-SYMBOL
Caption: Table E7
Genes (530): ABCC5, ABCF2, ABL2, ACTR3, ADAM10, ADAM19, ADAM8, ADAMTS12, ADAMTS8, ADAMTS9, ADGRE2, ADORA3, AEN, AGPAT5, ALDH4A1, AMT, ANGPT1, ANKRD13C, ANKRD26, APOL4, AQP3, AREG, ARHGAP33, ARID5A, ARL13B, ARL4D, ARSF, ASPHD2, ASPM, ATAD3B, ATF3, ATG16L2, ATOH8, ATP13A5, ATP2B1, ATP8B3, ATXN1, B4GALT5, BATF, BATF3, BCL2A1, BCL3, BDKRB2, BEND3, BEX1, BLTP3B, BMAL1, BNC1, BTNL9, BYSL, BZW1, C21orf58, C2CD4B, C5AR1, C5orf63, CAB39, CACNA1D, CALHM6, CALR, CAPZA3, CCDC136, CCDC71L, CCL2, CCL23, CCL8, CCN1, CCN2, CCN4, CCR1, CCR5, CD14, CD274, CD300A, CD44, CD48, CD53, CDKN1A, CEBPD, CEMIP2, CENPE, CENPF, CENPI, CEP126, CH25H, CHAC2, CHORDC1, CHPT1, CHRM3, CHST11, CIART, CLCF1, CLCN4, CLCNKB, CLEC4E, CLEC5A, CLEC7A, CMBL, CMYA5, CNN3, CNR1, COA7, COL1A2, COMP, CORIN, CPEB1, CRACR2B, CRY1, CSF2RB, CST7, CTSC, CTSL, CTSS, CXCL1, CXCL2, CXCL3, CXCL8, CXCR2, CYLD, CYP27B1, CYTH4, CYTIP, DAB2, DACT1, DAZ1, DBP, DDX21, DEFB124, DNASE1, DOK3, DOK5, DSG3, DUSP6, EBF3, ECE2, EDAR, EDEM3, EDN3, EFHD2, EGR1, EIF1AX, ELOVL5, EPHB1, EPM2A, EPOP, ESRRG, EVI2A, EVI2B, FAM20A, FAM76B, FBLN1, FBXL13, FCGR1A, FCGR2A, FCGR2C, FCGR3B, FCN1, FGFBP1, FGFR2, FGG, FGR, FIGN, FJX1, FKBP5, FMO1, FOLR1, FOSL1, FPR1, FREM1, FST, FUT1, FZD5, GABPB1, GABRB2, GCA, GFPT2, GLIS3, GMFB, GPR37, GPR4, GPR65, GPX7, GREM1, GSN, GSTA2, HAPLN3, HAS1, HAS2, HAS3, HBA1, HBEGF, HBG2, HCK, HDC, HGF, HHEX, HIF3A, HIVEP2, HIVEP3, HK2, HMOX1, HOXD10, HRH1, HS3ST1, HSPA6, HSPB2, HSPB3, HSPD1, HTRA3, ICAM1, IDI2, IFT27, IGSF6, IKZF1, IL11RA, IL17RA, IL18RAP, IL1B, IL1RAP, IL24, IL33R, IL4R, IL6, IPO4, IQGAP3, IRF1, ISG20, ITGAX, ITGB3, JAK3, KANK1, KAT6B, KBTBD8, KCNJ15, KCNJ8, KDM5D, KIF20A, KIF4A, KLF12, KLF9, KY, LAPTM5, LARP4, LAT2, LDB3, LDLR, LGI1, LGI4, LILRA1, LILRA2, LILRB2, LILRB3, LIPG, LONRF3, LOXL3, LRG1, LRRC36, LTB4R, LYAR, LYN, MAP1LC3C, MAP3K14, MAP6, MARS2, MAT2A, MCL1, MED12L, MEDAG, MEGF6, MERTK, METTL1, MGAM, MGP, MKI67, MLF1, MMP1, MMP16, MMP25, MMP3, MNDA, MOCS1, MPZL2, MRTFB, MT1M, MTHFD1L, MTPN, MTUS1, MYC, MYO15B, MYOM2, NABP1, NADK, NAMPT, NCF1, NCR3LG1, NECAB3, NEK6, NF1, NFIL3, NHERF2, NINL, NIP7, NKX3-1, NNMT, NOCT, NOL6, NOLC1, NOP16, NOP2, NPAS2, NR1D1, NR4A1, NR4A3, NRARP, NREP, NRIP3, NRK, NRP2, NUFIP1, NUP98, NUSAP1, ODC1, OSMR, OSR2, P2RY13, P2RY2, PANX1, PCGF5, PDCD2L, PDE4D, PDK4, PDPN, PER1, PER3, PGF, PHLDA1, PHLDA2, PIK3R5, PILRA, PITPNC1, PKD1L2, PKNOX1, PLAU, PLAUR, PLCXD3, PLEK, PLEKHG4, PLSCR1, PNO1, PNP, POLB, POLR1E, POLR1G, POP1, POU2F2, PPFIA4, PPP1R12B, PPP3R1, PRDM6, PRG2, PRIMA1, PROK2, PRPF4, PRR11, PTAFR, PTGS2, PTP4A1, PTPN11, PTPN14, PTPN2, PTPRC, PTPRE, PTX3, PURB, PYROXD2, RAB27A, RAB2A, RAB3IL1, RAB8B, RAC2, RAPGEF3, RASSF5, RASSF6, RBM15, RECQL4, RELB, RGS16, RHEX, RNF112, RNF145, RNF150, RNF207, RNMT, ROR1, RPA1, RPP40, RRM2, RRP9, RRS1, RSPO1, RUBCNL, S100A7, S100A8, S100A9, SAMD12, SAMD4A, SAMSN1, SAPCD2, SASH3, SBNO2, SCARB1, SCNN1G, SCUBE2, SEC61A1, SECTM1, SEH1L, SELE, SELL, SERPINA1, SERPINA3, SERPINB9, SERPINE1, SERPINE2, SH3BGR, SHB, SHISA2, SHOC1, SIM1, SIPA1L1, SLC16A1, SLC16A3, SLC20A1, SLC25A19, SLC25A37, SLC26A6, SLC2A14, SLC2A3, SLC34A2, SLC39A14, SLC4A5, SLC52A1, SLC5A9, SLC6A6, SLC7A11, SLC7A5, SLITRK4, SMOX, SOCS3, SOD2, SOX7, SPAG8, SPI1, SPIDR, SPRED1, SPSB1, SRGN, STC1, STEAP4, STK17A, STX11, SV2B, SYNCRIP, SYNE1, TASOR2, TBC1D2B, TBX18, TBX5, TCP11L2, TEF, TFCP2L1, TGFB2, THADA, THBS1, THEMIS2, TIE1, TIGAR, TLE3, TLR2, TMEM107, TMEM158, TMEM200A, TMEM238L, TNC, TNFAIP6, TNFRSF10A, TNFRSF10C, TNFRSF12A, TOP2A, TP53AIP1, TPM1, TREM1, TRIB1, TRIL, TRIM66, TSC22D3, TSHR, TSPAN18, TTLL7, TUBB1, TUBB2A, TXLNG, UBASH3B, UBD, UCK2, URB2, USP9Y, UTP15, UTP23, UTY, VMP1, VNN2, WDR27, WDR4, WNT4, WNT9A, XRN2, YBX2, ZBED8, ZBTB16, ZBTB6, ZFP2, ZFP36, ZG16B, ZIC1, ZMYND12, ZNF12, ZNF557, ZNF614, ZNF827, ZSWIM7, ZYG11A

Column: mmc8.xlsx-SupplementaryTable5_SalinevsNor-SYMBOL_Other
Caption: Table E7
Genes (20): AREG, ATAD3A, FCGR3A, GABBR1, GALT, GSTA1, HBA2, HBG1, IGSF10, LILRA6, MTHFD2, OSMR, PPP2CA, PRRT1, RGS8, SLC2A3, SOD2, THRA, TUBB2B, ZPR1
